Paper: PMC11681614
Gene lists read by software from the paper's tables and supplementary files (Rummagene). Names were converted to human gene symbols, whatever the organism studied; row order is not kept.

Column: PRO-34-e70024.nxml-TABLE_1-Gene_name
Genes (19): ALDH7A1, ALDH1L1, ALDH3A1, ALDH1B1, ALDH2, ALDH3B1, ALDH1L2, ALDH5A1, ALDH1A1, ALDH3B2, ALDH9A1, ALDH16A1, ALDH3A2, ALDH6A1, ALDH18A1, ALDH4A1, ALDH1A2, ALDH1A3, ALDH8A1
